Paper: PMC9330299
Source: Rummagene, which extracts columns of genes from supplementary tables. Genes are given as human symbols even where the study used another organism, and not in the table's order.

Column: biomedicines-10-01782.nxml--Gene
Caption: evidence related to mitochondria, and seven genes are reported to be related to AD (**Table 2**)  Summary information of top 10 critical genesRTN3RASSF2TCL1ABCL11ARANBP10REPS2VCANTMCC3EPB41NEDD4L
Genes (10): BCL11A EPB41 NEDD4L RANBP10 RASSF2 REPS2 RTN3 TCL1A TMCC3 VCAN
